Gene lists read by software from the paper's tables and supplementary files (Rummagene). Names were converted to human gene symbols, whatever the organism studied; row order is not kept.

Genes (9): SCN4B, SCN10A, SCN5A, SCN1B, SCN9A, SCN3B, SCN1A, SCN3A, SCN4A
Column: MGG3-8-e1309-s002.xlsx-S1_Table-S1_Table_All_variants_in_VGSC_genes_in_patients_with_SIDS_or_SUDC
Caption: variants of our cohort along with additional variants identified through our literature search (Table **S1**)  Table S1‐S2  Click here for additional data file

Genes (6): SCN5A, SCN4A, SCN1A, SCN9A, SCN3A, SCN10A
Column: MGG3-8-e1309-s002.xlsx-S2_Table-S2_Table_Patients_with_variants_at_a_paralog_position
Caption: variants of our cohort along with additional variants identified through our literature search (Table **S1**)  Table S1‐S2  Click here for additional data file

Genes (8): SCN8A, SCN4A, SCN5A, SCN2A, SCN1A, SCN9A, SCN3A, SCN10A
Column: MGG3-8-e1309.nxml--Protein
Caption: terminal mechanisms of SUDP, including SUDEP, remain speculative (Devinsky, Hesdorffer, Thurman, Lhatoo, & Richerson, 20**1**)  Voltage‐gated sodium channels expression and disease associationsNav1.1Nav1.2Nav1.3Nav1.4Nav1.5Nav1.6Nav1.7Nav1.8Nav1.9β1β2β3β4β1B

Paper: PMC7434613
